Paper: PMC8269748
Gene lists read by software from the paper's tables and supplementary files (Rummagene). Names were converted to human gene symbols, whatever the organism studied; row order is not kept.

Column: v1.xml-Table_1-Gene
Genes (15): ANGPTL4 COL4A1 DDOST F10 GPC1 HSPG2 LAMA5 LAMB2 LAMC1 NID1 SDC4 SEMA3C THBS1 TINAGL1 VWA1
